Paper: PMC4491171
Source: Rummagene, which extracts columns of genes from supplementary tables. Genes are given as human symbols even where the study used another organism, and not in the table's order.

Column: ncomms8344-s6.xlsx-Sheet1-Unnamed_11
Caption: Supplementary Data 5Kinases encoded in the Lucilia cuprina.genome
Genes (40): ATP7A BMP2K CDK10 CDK12 CDK4 CDK5 CDK7 CIT DYRK1A DYRK2 EIF2AK3 EIF2AK4 ILK KSR1 LIMK1 MAK MAP2K1 MAP2K3 MAP2K4 MAP3K13 MAP4K5 MAPK15 MAPK3 MAPK8 MARK1 MSN MYT1 NEK2 NEK8 PLK1 PLK4 PRKCA PRKCD PRKCI SIK2 SLK SNRK SPG21 STK16 WEE1
